Paper: PMC12834896
Gene lists read by software from the paper's tables and supplementary files (Rummagene). Names were converted to human gene symbols, whatever the organism studied; row order is not kept.

Column: 12672_2025_Article_4297.nxml-Table_2-Protein
Genes (6): ALKBH5 FTO METTL14 METTL3 YTHDC1 YTHDF2
